Paper: PMC11288402
Source: Rummagene, which extracts columns of genes from supplementary tables. Genes are given as human symbols even where the study used another organism, and not in the table's order.

Column: v1.xml-Table_3-Gene
Genes (11): C2, C3, C4A, C4B, C8A, C8B, C9, CFB, CFH, CFI, VTN

Column: v1.xml-Table_5-Gene_over-expressed
Genes (10): APOD, C1QB, CD63, CD74, CLU, CRYAB, CTSD, EFEMP1, SERPING1, TF

Column: v1.xml-Table_5-Gene_under-expressed
Genes (10): ATP5F1A, ATP5F1C, ATP5PF, COX8A, NAMPT, NEDD8, POLR2L, SLC25A5, TMSB10, TUBB

Column: v1.xml-Table_6-Gene_RPE-choroid
Genes (7): APOC1, APP, IGFBP7, PPARG, PSEN1, SMAD3, TGFBR1

Column: v1.xml-Table_7-GeneMicroglia
Genes (14): APOE, AQP4, B2M, C1QB, C1QC, CD74, CD81, CRYAB, FTL, GFAP, ITM2B, SPP1, TYROBP, VIM

Column: v1.xml-Table_9-Gene
Genes (6): ABCA1, APOE, CRYAB, FTL, TRPM3, VIM
